Paper: PMC4014511 (part 2 of 2)
Gene lists read by software from the paper's tables and supplementary files (Rummagene). Names were converted to human gene symbols, whatever the organism studied; row order is not kept.

Column: pone.0096491.s002.xlsx-Tableau_Genes_Differents_SM_sup-Human_symbol
Caption: annotated genes, with 1690 and 2133 genes overrepresented in LM (Table S1) and SM (**Table S2**)  Genes overexpressed in Semimembranosus. Results were expressed as the Longissimus to Semimembranosus ratio of the gene expression. The P-value of each gene was adjusted according to the Benjamini and Hochberg procedure. Differentially expressed probes were selected using adjusted P-values of 0.05 or less. Redundancy represented the number of probes per gene. In this list, 413 genes had more than one probe.(XLSX)  Click here for additional data file
Genes (2041): AACS, AAK1, AATF, ABCA1, ABCB6, ABCB7, ABCB8, ABCD3, ABCG2, ABHD14B, ABHD2, ABHD4, ABHD6, ABI3, ABI3BP, ABLIM3, ABR, ABRA, ACAD8, ACADS, ACADVL, ACBD3, ACCS, ACE, ACHE, ACKR1, ACKR3, ACLY, ACO2, ACOT1, ACOX1, ACOX2, ACP2, ACP5, ACSF3, ACSL1, ACSS2, ACTA1, ACTA2, ACTB, ACTG1, ACTR1A, ACY1, ADAM15, ADAMTS1, ADAMTS9, ADAMTSL4, ADCK2, ADGRG1, ADIPOQ, ADIPOR2, ADM, ADNP, AFAP1, AGPAT1, AGPAT4, AHCY, AHCYL1, AIDA, AIF1L, AIFM1, AIFM2, AIG1, AJUBA, AK2, AK3, AKAP1, AKIRIN2, AKR1A1, AKR1B1, AKR1C8, ALDH16A1, ALDH18A1, ALDH1A3, ALDH3A2, ALDOC, ALOX5AP, AMDHD2, AMH, AMOTL1, AMT, ANAPC7, ANGPT2, ANGPTL2, ANGPTL4, ANKRD2, ANKRD9, ANO1, ANO10, ANTKMT, ANXA11, ANXA2, AP1B1, AP1M1, AP1M2, AP2B1, AP3S2, APBB1IP, APEX2, APH1A, APLNR, APLP2, APOA1, APOE, AQP1, AQP3, AQP4, ARAF, ARAP1, AREG, ARF6, ARFGAP2, ARHGAP22, ARHGDIA, ARHGDIB, ARHGEF12, ARL2, ARL6IP5, ARMC6, ARMC7, ARPC1A, ARPC1B, ARPP21, ARSA, ARSB, ART1, ART5, ASAP1, ASB2, ASB5, ASB6, ASL, ASPDH, ASPG, ASPN, ASS1, ATF3, ATF6, ATF6B, ATG2B, ATG4D, ATP10A, ATP13A2, ATP1A1, ATP5F1A, ATP5F1D, ATP5MF, ATP6AP1, ATP6V0B, ATP6V0D1, ATP6V1F, ATP8B1, ATPAF2, ATPSCKMT, ATXN1, ATXN3, AVPI1, B3GAT3, B3GNT3, B3GNT9, B4GALNT1, BAD, BAG2, BAG3, BAG5, BAG6, BANF1, BASP1, BCAM, BCAS4, BCAT2, BCKDK, BCL10, BCL2, BCL2L1, BCL2L13, BCL3, BCL7C, BCL9L, BCR, BCS1L, BDH1, BEND5, BFAR, BGN, BICC1, BLCAP, BLVRB, BMPR1B, BOK, BOLA2, BOLL, BPNT1, BRMS1, BSDC1, BTBD6, BTG1, BTG2, BTRC, C1GALT1, C1QC, C1QTNF1, C1QTNF2, C1QTNF5, C1R, C1S, C3, C4A, C9, CABIN1, CACNA1A, CACNA2D3, CACNB3, CADM3, CALD1, CALHM2, CALML4, CALR, CALY, CAMK2A, CAMK2N1, CAMTA1, CAP1, CAPN1, CAPN10, CASC3, CASQ2, CAST, CAV3, CAVIN2, CAVIN3, CBLB, CBX5, CBX6, CBY1, CCDC117, CCDC136, CCDC3, CCDC71, CCDC80, CCDC85B, CCDC86, CCDC9, CCDC93, CCL19, CCL21, CCL23, CCN2, CCND2, CCND3, CCNF, CCS, CD109, CD14, CD164, CD19, CD2, CD248, CD300C, CD320, CD34, CD40, CD44, CD46, CD47, CD53, CD81, CD82, CD86, CD99, CDC34, CDC42EP2, CDC42EP4, CDC42EP5, CDC6, CDCA2, CDCA3, CDH11, CDH13, CDH2, CDH3, CDH5, CDK12, CDK16, CDK2, CDK2AP2, CDK5, CDKN1B, CDKN2D, CDR2L, CDS2, CDT1, CDYL2, CEACAM16, CEBPA, CECR2, CEMIP2, CENPB, CENPM, CENPT, CFB, CFD, CHCHD10, CHCHD4, CHIA, CHID1, CHMP1A, CHMP6, CHRNA3, CHST14, CHST15, CHST6, CHST7, CHTF18, CIAPIN1, CIB2, CIDEC, CILP, CIMIP2A, CITED1, CITED2, CKAP4, CKB, CKMT2, CKS2, CLDN10, CLDN5, CLEC14A, CLEC3B, CLIC5, CLN6, CLTC, CLU, CMTM6, CMTM7, CNDP2, CNIH1, CNN1, CNN2, CNN3, CNNM2, CNOT12, CNPY3, COBL, COL11A2, COL12A1, COL15A1, COL16A1, COL18A1, COL1A1, COL1A2, COL26A1, COL4A1, COL4A2, COL6A3, COL8A1, COLGALT1, COMMD5, COMT, COPA, COPS4, COQ10A, COQ10B, COQ6, COQ8A, COQ9, CORO1A, CORO1B, COX10, COX15, COX16, COX4I2, COX5B, COX6A2, COX7A1, COX7A2, COX8A, COXFA4L2, CPEB2, CPNE2, CPT1A, CPXM2, CRABP2, CRAT, CREG1, CRELD1, CRELD2, CRIM1, CRISPLD2, CRTAP, CRYAA, CSDC2, CSF1, CSF2RA, CSGALNACT1, CSK, CSNK1E, CSRP1, CST3, CSTB, CTBP2, CTDP1, CTDSPL, CTIF, CTNNA1, CTNND1, CTRB2, CTSB, CTSC, CTSF, CTSL, CTSS, CTSW, CUX1, CXCL16, CXXC1, CYB561D2, CYBA, CYBB, CYC1, CYTH4, DAB2, DAO, DAPK3, DARS2, DBI, DBN1, DBNL, DCAF7, DCAKD, DCHS1, DCLK1, DCPS, DCXR, DDAH1, DDHD1, DDO, DDT, DDX49, DDX56, DDX6, DELE1, DENND2B, DERL1, DESI1, DEXI, DFFA, DGAT2, DGKQ, DHCR7, DHDDS, DHRS1, DHRS4, DHRS7, DHRS7C, DHRSX, DHX58, DHX8, DIDO1, DKK2, DKK3, DLC1, DLL3, DLL4, DLST, DMBT1, DMPK, DNAH11, DNAJA4, DNAJB1, DNAJB2, DNAJC1, DNAJC21, DNASE1L1, DNASE2, DNMBP, DNMT1, DNPEP, DOC2A, DOCK8, DOK5, DPF1, DPM2, DPP3, DPP6, DPT, DPYSL3, DRAM1, DRG2, DSE, DSTN, DTNBP1, DTYMK, DUS2, DUSP16, DUSP6, DYNC2LI1, DYNLL1, DYNLL2, DYNLT1, DYRK3, DYSF, EBP, ECE1, ECHDC2, ECHS1, ECI2, ECM1, EDC4, EEF1A1, EEFSEC, EEPD1, EFEMP1, EFHD2, EFNA3, EFNB2, EFTUD2, EGLN3, EHD2, EID1, EIF1B, EIF2AK1, EIPR1, ELAVL1, ELFN2, ELOB, ELOVL1, ELOVL5, ELP3, EMC8, EMILIN2, EMP1, ENDOD1, ENG, ENGASE, ENHO, ENO1, ENPP4, ENTPD1, ENTPD6, ENTR1, EPAS1, EPB41L4A, EPC2, EPDR1, EPHA4, EPHX1, EPN2, EPS8, ERGIC1, ESD, ESF1, ESPL1, ESRRA, ESRRG, ESS2, ETFB, ETS1, ETS2, EVA1B, EVI5L, EYA3, EZR, F2RL2, F3, FAAH, FABP3, FABP5, FADD, FADS3, FAH, FAHD1, FAM107A, FAM131C, FAM181A, FAM20A, FAM20B, FAM234A, FAM234B, FAM43B, FAM53C, FAM81B, FANCA, FANCF, FARP1, FARS2, FARSA, FARSB, FASTK, FASTKD4, FAT4, FBH1, FBLN1, FBLN2, FBP1, FBRS, FBXL12, FBXL14, FBXL22, FBXL7, FBXO28, FBXO32, FBXO34, FBXO6, FCER1G, FCGR2B, FCGR3B, FCGRT, FEZ2, FGF11, FGF18, FGFR4, FH, FHL2, FHL3, FIBIN, FITM1, FKBP15, FKBP4, FLAD1, FLI1, FLNB, FLOT2, FMNL3, FMOD, FN1, FNDC1, FNDC3A, FOLR2, FOS, FOXS1, FRZB, FSCN1, FSD1, FSTL1, FSTL3, FTH1, FTL, FUCA1, FUCA2, FUT8, FXYD5, FXYD6, FYN, FZD2, FZD4, GAB2, GABARAPL1, GADD45B, GALNT12, GALNT17, GAMT, GAPDH, GAS6, GATA3, GATAD2B, GATB, GATD1, GBA1, GCAT, GCC1, GCHFR, GCLM, GCNT3, GDF9, GDPD5, GFAP, GFER, GFOD2, GGA2, GGH, GJA1, GJA4, GLB1, GLCE, GLG1, GLIPR2, GLRX5, GLS2, GLTPD2, GLYCTK, GMPPA, GMPPB, GNAI1, GNAI2, GNB2, GOLM1, GOT1, GOT2, GPATCH3, GPC1, GPC3, GPC6, GPD1, GPM6B, GPR107, GPR108, GPR153, GPR157, GPR183, GPR84, GPRC5C, GPS1, GPT, GPX1, GPX4, GPX7, GRAMD1A, GRB14, GRIK2, GRK2, GRK3, GRN, GRTP1, GRWD1, GSN, GTF2E1, GTF2F1, GTPBP6, GUCA2B, GUF1, GYS1, H1-5, H2AC4, H2AX, H2BC26, H3-3B, HABP4, HACD2, HACL2, HADHA, HAPLN4, HAUS7, HBA2, HBB, HCLS1, HCST, HDAC10, HDDC3, HDHD2, HDHD3, HEBP2, HEMK1, HES1, HEXB, HEY1, HEY2, HFE, HHATL, HIF1AN, HIP1R, HIPK4, HK1, HK3, HLA-DMA, HLA-DMB, HLA-DOA, HLA-DQA1, HLA-DQB1, HLA-DRA, HM13, HMG20B, HMGA1, HMOX1, HNF1B, HNRNPF, HNRNPUL1, HOMER2, HOOK2, HOXA10, HOXD9, HP1BP3, HPD, HPDL, HPS6, HR, HRC, HS2ST1, HS3ST6, HSD17B12, HSD17B4, HSD3B7, HSP90AA1, HSP90AB1, HSP90B1, HSPA4, HSPA5, HSPB1, HSPB6, HSPB7, HSPB8, HSPBP1, HSPG2, HTATIP2, HTRA1, HUWE1, HYOU1, ICAM1, ICAM2, ICAM3, ID1, ID2, ID3, IDH2, IDH3G, IDS, IER3, IFI35, IFIT1, IFNAR2, IFNGR2, IFT27, IGF1, IGF1R, IGFALS, IGFBP2, IGFBP3, IGFBP6, IGFBP7, IGSF1, IGSF8, IKBKB, IKBKG, IL16, IL17D, IL17RA, IL1RAP, IL27RA, IL2RG, IL3RA, ILK, INHBA, INMT, INPP1, INPP5D, INTS10, INTS6, INTS9, INVS, IPO11, IQGAP1, IQSEC1, IRF3, IRF5, IRGQ, IRX3, ISCA2, ISG15, ISOC2, ISYNA1, ITGA1, ITGA6, ITGA9, ITGB5, ITGBL1, ITM2C, ITPKC, ITPRIP, ITSN1, JAK3, JAM2, JAZF1, JMJD6, JMJD8, JPH2, JPT1, JUP, KANK2, KANSL1, KAT2A, KAT7, KATNA1, KATNB1, KAZALD1, KBTBD11, KBTBD6, KBTBD7, KCNA5, KCNH2, KCNJ11, KCNJ14, KCNJ8, KCNMA1, KCNMB1, KCTD11, KCTD15, KCTD17, KCTD19, KCTD21, KCTD7, KDM5B, KDM6B, KDSR, KHDRBS3, KIAA1671, KIF4A, KIFC2, KIRREL1, KLC3, KLF1, KLF11, KLF2, KLF4, KLHDC10, KLHDC8B, KLHL22, KLHL25, KLHL40, KMT2C, KPNA2, KRT1, KRT2, KRTAP26-1, KTI12, KY, KYAT1, L3MBTL2, LAMA4, LANCL2, LAPTM4B, LAPTM5, LARGE1, LARGE2, LARP6, LAT, LCE1C, LCP1, LDHA, LDHB, LDHD, LDLRAD3, LENG1, LEPROTL1, LETM1, LGALS1, LGALS3, LGALS3BP, LGI4, LGMN, LHCGR, LHPP, LIN52, LIPA, LIPE, LITAF, LIX1L, LLGL2, LMF1, LMNA, LMO2, LOXL1, LOXL2, LPAR1, LRATD2, LRCH1, LRCH4, LRP3, LRP4, LRPAP1, LRRC10B, LRRC24, LRRC47, LRRN2, LSM10, LSM5, LTBP2, LTC4S, LUM, LXN, LY6D, LY9, LY96, LYN, LYPLA2, LZTR1, MAFK, MAGED2, MAN1A2, MAN1C1, MAOA, MAP1S, MAP2K3, MAP2K7, MAP3K6, MAP4K4, MAP7, MAP7D1, MAP7D2, MAPK8IP2, MARCHF6, MARCKS, MARCKSL1, MARVELD1, MARVELD2, MAT2B, MATN2, MATN4, MAZ, MB, MBOAT7, MCAM, MCAT, MCM2, MCM5, MCM6, MCPH1, MCU, MDFIC, MDH1, MDH2, MDK, ME3, MECOM, MECR, MED10, MED15, MED19, MED8, MED9, METRNL, MFAP2, MFGE8, MFNG, MFSD6, MGLL, MGST2, MICALL2, MID1, MINK1, MIPEP, MLEC, MLLT11, MLLT6, MLYCD, MMACHC, MMP15, MMP19, MMP2, MMP7, MMRN2, MN1, MOGS, MON1A, MPDU1, MPL, MPND, MPP7, MPST, MPV17, MPV17L2, MPZ, MRAS, MRC2, MRM1, MRPL14, MRPL2, MRPL24, MRPL28, MRPL32, MRPL35, MRPL37, MRPL38, MRPL40, MRPL41, MRPL49, MRPL52, MRPS11, MRPS12, MRPS16, MRPS18A, MRPS18B, MRPS2, MRPS23, MRPS26, MRPS5, MRPS6, MRRF, MS4A2, MSH2, MSN, MSR1, MSRB1, MST1R, MSX1, MT-CO1, MT-CO2, MT-CO3, MT-CYB, MT-ND2, MT-ND3, MT-ND4, MT-ND4L, MT-ND5, MT-ND6, MTFP1, MTMR4, MTMR6, MTRF1, MTUS2, MUL1, MVD, MVK, MX1, MXRA5, MXRA7, MYADM, MYBPC3, MYBPH, MYCBPAP, MYF6, MYH1, MYH11, MYH3, MYH8, MYH9, MYL2, MYL3, MYL6B, MYL9, MYO10, MYO18A, MYO1D, MYO1E, MYO9B, MYOC, MYOD1, MYOZ3, MZT2B, NAA20, NAAA, NAALADL1, NABP2, NAGA, NAGPA, NALF2, NAPA, NAPSA, NAT1, NAV1, NCAM1, NCEH1, NCKAP1L, NCLN, NCOR1, NDC80, NDRG1, NDRG2, NDUFA10, NDUFA11, NDUFA13, NDUFA3, NDUFA8, NDUFA9, NDUFB7, NDUFB9, NDUFS3, NDUFS8, NDUFV1, NECTIN2, NEDD4L, NEDD9, NEK6, NEU1, NFATC1, NFATC4, NFE2, NFE2L1, NFIL3, NFKBIB, NFX1, NFYC, NGFR, NHEJ1, NHERF1, NIBAN1, NIP7, NIPSNAP1, NIPSNAP3A, NISCH, NKIRAS2, NLGN2, NLRC3, NME2, NMNAT2, NMT1, NNAT, NNT, NOL12, NOL3, NOL9, NOP2, NOS3, NOTCH3, NOX5, NPC2, NPLOC4, NPPA, NPR1, NPR3, NR0B1, NR0B2, NR2C2, NR2F2, NRAS, NRK, NRP2, NSDHL, NTF4, NTMT1, NTRK2, NTRK3, NUBP1, NUBP2, NUCB1, NUCLEOLIN, NUDT14, NUDT18, NUDT22, NUDT4, OCEL1, ODF2, OGN, OLFML3, OPLAH, OPTC, OR52I2, ORAI1, ORAI3, OS9, OSBPL5, OSGIN1, OST4, OTUD5, OXT, P2RX3, P2RX5, P2RX6, P2RY2, P3H2, P3H3, P3H4, P4HA1, PABPC1, PABPC3, PACS1, PADI2, PAFAH2, PAK1, PAM16, PANK4, PAOX, PAPLN, PAPSS1, PAQR7, PARD6A, PARM1, PARN, PARP10, PARP11, PARVA, PARVB, PATL1, PAX8, PC, PCBD1, PCDH17, PCDH19, PCDH8, PCNA, PCOLCE, PCOLCE2, PCSK6, PCYOX1L, PDCD11, PDE3A, PDE5A, PDE8A, PDGFB, PDGFD, PDGFRB, PDGFRL, PDIA3, PDIA4, PDK1, PDK4, PDLIM1, PDLIM4, PDZD11, PDZK1IP1, PELP1, PENK, PEPD, PER1, PES1, PEX11A, PEX16, PEX19, PFKFB4, PFKL, PFKP, PGAP2, PGAP6, PGD, PGLS, PGM5, PGP, PGPEP1, PGS1, PHB1, PHETA2, PHF11, PHF23, PHLDA3, PHLDB2, PI16, PI3, PI4K2A, PIGG, PIGQ, PIGS, PIGX, PIK3CG, PILRA, PIP4K2A, PKM, PLA2G7, PLA2R1, PLAAT3, PLAC8, PLAC9, PLAT, PLAU, PLCD3, PLCH2, PLEKHA2, PLEKHB2, PLEKHG6, PLEKHM1, PLEKHO1, PLIN1, PLIN2, PLIN3, PLOD1, PLOD3, PLPP1, PLPP3, PLPPR3, PLVAP, PLXND1, PM20D1, PMF1, PML, PMM1, PMP22, PMS2, PNKD, PNMA1, PNP, PNPLA2, PNPLA7, PNPO, PODN, PODXL, POGLUT2, POGLUT3, POLD4, POLG, POLR1C, POLR1G, POLR1H, POLR2B, POLR2F, POLR2H, POLRMT, POM121, POMC, POP4, POPDC2, POR, POU2F2, PPARA, PPARD, PPCDC, PPFIA3, PPIF, PPIL2, PPM1J, PPM1N, PPME1, PPP1R10, PPP1R12B, PPP1R13L, PPP1R14B, PPP1R27, PPP1R3C, PPP2R5D, PPP2R5E, PPP5C, PPTC7, PRAF2, PRAP1, PRDM2, PRELP, PREX1, PRICKLE4, PRKACA, PRKAG1, PRKCA, PRKCG, PRKCSH, PRMT1, PRMT2, PRMT5, PRMT7, PROCR, PRODH, PROM1, PROP1, PRPF31, PRPS2, PRRX1, PRRX2, PRSS23, PRUNE1, PSEN1, PSENEN, PSKH1, PSMB3, PSMB9, PSMD2, PTGIS, PTK7, PTOV1, PTPA, PTPN23, PTPN6, PTPRC, PTPRCAP, PTPRJ, PTPRN, PTPRU, PTTG1IP, PVALB, PXDN, PYCR1, PYCR2, PYGB, QDPR, QPCTL, R3HDM2, RAB13, RAB17, RAB20, RAB24, RAB27A, RAB32, RAB34, RAB3IL1, RAB40C, RAB4A, RAC3, RALB, RALGDS, RALGPS2, RALY, RAMP2, RANBP10, RAP1A, RAP2A, RAP2B, RAPGEF3, RARB, RASA4, RASEF, RASIP1, RASL10B, RASSF3, RASSF7, RBM14, RBM38, RBM42, RBM47, RBP4, RBPMS, RCAN3, RCC1L, RCN3, RDH13, REEP4, RELL1, REM1, RENBP, RERG, RETSAT, RFNG, RFT1, RFTN1, RFX3, RGL1, RGL2, RGL3, RGS3, RGS5, RHBDF2, RHCG, RHOA, RHOB, RHOBTB2, RHOD, RHOG, RHOH, RILP, RIMKLA, RIPK3, RNASE4, RNASEH2A, RNASEK, RNASET2, RNPEP, RORC, RPL13, RPL29, RPL30, RPL36, RPL8, RPLP0, RPP14, RPP21, RPRM, RPS15A, RPS18, RPS19BP1, RPS3, RRAD, RRAS, RRBP1, RRP9, RTCA, RTN2, RTN4IP1, RUNX1T1, RUSC2, RXRB, RYBP, S100A1, S100A10, S100A13, S100A14, S100A16, S100A6, S100B, S1PR1, S1PR2, SACK1E, SAMD1, SAMD11, SAMM50, SAP30BP, SAT2, SCAF4, SCAND1, SCARB1, SCD, SCNN1B, SCRN2, SCRT1, SDC4, SDF2, SDHA, SDHAF1, SDHAF2, SDHD, SDR16C5, SDS, SEC24C, SEC24D, SEC31A, SEC61A1, SECTM1, SEL1L3, SELENOI, SELENON, SEMA4D, SEMA6C, SERP1, SERPINA3, SERPINB1, SERPINB8, SERPINB9, SERPINE2, SERPING1, SERPINH1, SERTAD2, SERTAD3, SF3B4, SFRP4, SFTPD, SGSH, SH3BGRL, SH3BP2, SH3BP4, SH3BP5, SH3D19, SH3KBP1, SHB, SHISA5, SIAH2, SIGIRR, SIGMAR1, SIK2, SIK3, SIL1, SIPA1L2, SIRPA, SIRT2, SIRT5, SIRT6, SKA3, SLAIN2, SLC10A3, SLC15A1, SLC16A11, SLC16A13, SLC16A3, SLC16A5, SLC1A5, SLC22A17, SLC25A11, SLC25A12, SLC25A33, SLC25A39, SLC25A5, SLC25A6, SLC27A1, SLC27A3, SLC2A3, SLC2A4, SLC2A8, SLC33A2, SLC35B4, SLC35C1, SLC35E4, SLC37A1, SLC37A3, SLC38A2, SLC38A7, SLC39A1, SLC39A3, SLC39A4, SLC39A7, SLC3A1, SLC3A2, SLC44A1, SLC46A1, SLC49A3, SLC4A1AP, SLC5A10, SLC60A1, SLC61A1, SLC66A1, SLC6A1, SLC7A1, SLC8A1, SLC9A2, SLC9D1, SLCO3A1, SLPI, SMAD1, SMAGP, SMARCB1, SMARCC2, SMARCD1, SMARCD2, SMC1A, SMG6, SMOC2, SMOX, SMPD1, SMS, SMTN, SMTNL2, SMYD1, SNAPC2, SNRNP40, SNRPD1, SNRPG, SNTB1, SNX10, SNX19, SNX6, SOCS3, SOCS5, SOD2, SORBS1, SORBS2, SORBS3, SORD, SORL1, SOX18, SOX4, SP110, SPARC, SPATA20, SPC24, SPHK1, SPHK2, SPI1, SPINK13, SPP1, SPPL2B, SPRY2, SPTAN1, SPTB, SPTLC2, SQOR, SQSTM1, SRCAP, SRD5A2, SRGN, SRI, SRL, SRM, SRPK2, SRPRB, SRPX, SRSF9, SSBP3, SSNA1, SSR2, ST6GALNAC2, ST6GALNAC4, ST6GALNAC6, STARD10, STAT2, STAT5A, STAT6, STIP1, STK24, STOM, STRA6, STX11, STX16, SULF1, SULF2, SULT1A1, SUPT4H1, SUPT6H, SURF1, SYK, SYN1, SYNC, SYNGR1, SYNPO2, TACC1, TAGLN, TAGLN2, TAGLN3, TAOK2, TAP1, TAP2, TAX1BP3, TBC1D10B, TBC1D14, TBC1D22A, TBC1D25, TBC1D8, TBC1D9, TBC1D9B, TBCD, TBL1XR1, TBX15, TBX3, TCAF1, TCAP, TCF4, TCIRG1, TCP1, TCTA, TCTN3, TEAD4, TENT4A, TERF2, TEX261, TEX264, TFB1M, TFEB, TFF2, TFPT, TGFB1, TGFB3, TGFBI, TGFBR2, TGFBR3, TGIF2, THBS1, THBS2, THG1L, THNSL2, THOC5, THRA, THRAP3, THTPA, THUMPD2, THY1, TICAM1, TIMM22, TIMM44, TIMM50, TIMM8B, TIMP1, TIMP2, TJP2, TLCD3A, TLE2, TLR2, TLR4, TMCO6, TMED3, TMEM102, TMEM106A, TMEM109, TMEM115, TMEM119, TMEM120A, TMEM134, TMEM135, TMEM167A, TMEM169, TMEM176A, TMEM18, TMEM185A, TMEM186, TMEM204, TMEM205, TMEM209, TMEM222, TMEM229B, TMEM43, TMEM44, TMEM45A, TMEM47, TMEM59L, TMEM65, TMEM82, TMEM88, TMEM94, TMSB4X, TMT1A, TMX2, TNC, TNF, TNFRSF1A, TNFRSF1B, TNFRSF6B, TNIP1, TNK1, TNNI1, TNNI3, TNNT1, TNNT2, TNS1, TOB2, TOMM34, TOR1AIP2, TP53, TP53I13, TP53INP2, TP53RK, TPI1, TPM2, TPPP3, TPRG1L, TPST2, TRAF1, TRAF3IP3, TRAF4, TRAK1, TRAM2, TRAPPC1, TRAPPC9, TRIM11, TRIM14, TRIM16, TRIM26, TRIM3, TRIM5, TRIM7, TRMT2A, TRNP1, TRPM2, TRPV6, TSHZ2, TSLIG3C, TSPAN11, TSPAN18, TSPAN33, TST, TTC5, TTL, TTYH2, TUBA1A, TUBA1C, TUBB, TUBB1, TUBB3, TUBB4B, TUBB6, TUBG2, TUBGCP2, TUFM, TULP3, TULP4, TUSC2, TUT1, TWF2, TXN2, TXNL4B, TXNRD1, TXNRD2, TYK2, TYSND1, UBAC2, UBD, UBE2D1, UBE2D4, UBE2L3, UBE2L6, UBE2Z, UBE4B, UBQLN4, UBR4, UBTD1, UCK2, UCP2, UGDH, UNC119, UNC45B, UNC5C, UNG, UPK2, UPP1, UQCR10, UQCRC1, UQCRC2, URAD, URM1, USHBP1, USP21, USP47, USP5, USP7, VAC14, VAMP3, VAMP8, VARS1, VASH1, VASN, VASP, VAT1L, VAV1, VDAC2, VEGFB, VGLL2, VIM, VKORC1, VMA12, VPS18, VPS26B, VPS26C, VPS28, VPS33A, VPS37B, VRK3, VWA5B2, VWA8, VWF, WARS1, WDR18, WDR26, WDR82, WDR91, WDTC1, WFDC1, WFDC3, WFIKKN2, WFS1, WHR1, WIPI1, WIZ, WLS, WNT11, WNT4, WWC2, WWP2, XG, XIRP1, XPO1, XPO4, XRCC1, YAP1, YBX2, YDJC, YEATS4, YIF1B, YJU2B, YTHDF1, YWHAH, ZACN, ZBED1, ZBTB25, ZBTB38, ZBTB43, ZBTB48, ZBTB5, ZC3H7B, ZCCHC3, ZDHHC12, ZDHHC8, ZDHHC9, ZFAND5, ZFTRAF1, ZFYVE1, ZMIZ2, ZNF18, ZNF207, ZNF362, ZNF385B, ZNF410, ZNF436, ZNF467, ZNF511, ZNF576, ZNF689, ZNF691, ZNF696, ZNF771, ZNRF1, ZNRF4, ZRSR2, ZSCAN29, ZYX
